Paper: PMC4409533
Source: Rummagene, which extracts columns of genes from supplementary tables. Genes are given as human symbols even where the study used another organism, and not in the table's order.

Column: v1.xml-Table_1-Gene
Genes (7): CUX1 IL4 PPWD1 RALYL TRAPPC13 TRAPPC9 ZNF106
